Paper: PMC9708147
Source: Rummagene, which extracts columns of genes from supplementary tables. Genes are given as human symbols even where the study used another organism, and not in the table's order.

Column: 12967_2022_3761_MOESM6_ESM.docx-0-Specificity
Caption: CD28.2, TCRγδ (PE-Cy5, clone B1), CD3 (APC-H7, clone SK7), CCR7 (BUV395, clone 150503), CD25 (BUV5**6**)  Additional file 6: Table S2. List of antibodies and reagents used
Genes (15): IL17A, IL2, CD28, CD27, CD40LG, CD8A, FAS, TNF, LAMP1, IL13, IL22, CCR7, CD4, CD69, ENTPD1
